Paper: PMC9974104 (part 1 of 2)
Source: Rummagene, which extracts columns of genes from supplementary tables. Genes are given as human symbols even where the study used another organism, and not in the table's order.

Column: jci-133-159940-s018.xlsx-breast_cancer_risk_genes-Gene_symbol
Caption: Supplemental table 7
Genes (43): IDUA, ZCCHC10, ZNF283, ZNF703, E2F1, SLC25A21, PDZK1, ZCCHC24, FOXM1, ADAMTS19, ADCY9, AMFR, SOX9, CCNE1, CCDC170, PDE4D, IRX3, BAIAP2L1, CDCA7, GPR68, SOX4, STC1, MYB, NR2F2, PIK3R1, PLAUR, CEP120, ZNF24, APOBEC3B, GREB1, HELQ, NTN4, GDF15, BTN3A2, SLC4A7, DNAJC1, CHD9, TGFBR2, TECPR1, LZTFL1, SLC50A1, CLDN15, RBM8A

Column: jci-133-159940-s017.xlsx-GT3-INCP-GATA3_Co-up-Gene_ID
Caption: Supplemental table 6
Genes (619): CHAC1, CASP7, FDFT1, PSMC3IP, PXDC1, APOBEC3F, TMEM187, LDLRAD3, KCNH1, ELOVL5, PROCR, SGMS1, MED30, MPPED2, CSTA, PTGR3, ACSM3, ELP2, DNAAF8, LRRC61, NNT, HOGA1, ABHD1, CGAS, ADAMTS19, TMEM176B, ZMYND10, FAM221A, IGSF5, RAB30, CBY2, ALDH6A1, ADCY1, PDXP, LGMN, CRACD, MAPK4, NPR3, SLC6A20, PYCR3, LRP2, NADK, KIAA0825, E2F1, SYT1, AFF3, CALD1, STRA6, TOX2, DSE, IRX3, GPR87, LAMC3, C6orf141, LSM2, AP4M1, NUDT21, MGP, A4GALT, IER3, ALDOC, SOX4, PRLR, LRRC20, CNTRL, CDCA7, MCM2, DRC12, FZD9, RTL8A, FAM3B, FBXO16, LRG1, MYOF, RGMA, EVL, MAG, C1orf226, ACKR3, RADIL, CEBPG, FABP6, PFAS, OSCP1, LPAR5, C1orf74, ESR1, GAB2, PCDHB4, ITPRID1, ZNF512, KITLG, CMTM7, SEPTIN3, THSD4, VASH2, DCLK1, SEC24D, TMEM109, HHEX, EME1, HCAR1, FSD1, PRKX, CXCR4, GPAT4, ISG20L2, IKZF3, SQOR, GDF15, ITGA2B, C1R, TCTN1, MREG, EFS, TRIM69, TMEM154, MYZAP, SYNPO2, ITPKA, MT1F, RERGL, GPR68, RMC1, CFAP119, ORAI2, GPRIN3, THAP10, RDM1, BAG2, TUBA1A, BTN3A1, WIPF1, SOCS2, LEF1, SLC52A1, HAAO, ATP6V1E2, PHF2, CTXN1, SLC35D4, RASSF8, NOS1AP, SACS, INHBE, SYCE2, MYO16, LOXL3, IFT56, FOXM1, WDR47, SYT12, SYT8, DNAL4, OSR2, BPGM, ARFGEF3, HPSE, KIF17, NPEPPS, PSMD11, SPEF1, SLC16A14, RBBP4, CYP4F11, TPBG, USP31, FNDC10, MRTFB, ARL11, NEURL1B, PHC1, PCK2, HAS3, CAB39L, RPA2, B3GALT9, IRS2, RIBC2, ZBTB8B, PISD, SLC4A10, NR2F2, GNAZ, EFNA2, FAM178B, PTGER2, NMB, P2RX7, NEMP2, RBM15B, HELQ, RAB37, SSC4D, CFAP36, AKAP12, PABIR3, LMX1B, PLA2G4F, PRSS23, THTPA, APOBEC3B, SLC26A2, LRFN2, ITGB5, IL1RN, BICRAL, EVA1B, ARHGEF39, EHHADH, ANKRD40, SLC24A3, RHBDD1, SPATA2, NFE2L3, KCNJ8, MDH1B, CCDC34, MYO7A, NRXN3, C2CD5, ARHGAP32, KLF11, DTL, CREB3L1, ACSL4, CCDC121, TMEM216, GLA, KIF9, CAPG, SLC25A45, PYCR2, PLAAT3, PCID2, MTRFR, TBL1X, ELOVL2, TGM2, FAM174B, DNAL1, IFT22, C19orf38, SOWAHA, HNRNPUL1, C14orf93, SH3BP5, MCM7, ZYG11A, SP140L, MPZL2, SHMT1, CSRP2, IGFBP4, CD109, LHX6, SMKR1, DPCD, PCDHA6, COX20, FEM1A, PIERCE2, ZNF860, LBHD1, ADCY9, CCDC88A, GPC2, SLC7A2, MYB, C5AR2, DRD1, TPPP3, CAD, PCDHB16, SCN4A, HES6, LOXL1, CNIH2, WDCP, PLAUR, PCDHA7, APOA1, NEURL1, CDC45, PCNX4, GDF11, SAMD15, RNF157, PGCKA1, HSPBAP1, CCDC71, NT5DC3, PPP1R3B, HIVEP3, BOK, FHL2, GPR156, CFAP53, LRRC46, HS6ST1, BST2, DHFR2, PIGQ, KCNK1, UGT1A6, FANCG, ALKBH5, QTRT2, ALDH1L2, CPT2, GAREM2, TLNRD1, FAM222B, LRIG1, SLC39A6, RAB40B, TET2, BDH2, SMOX, MLST8, CTSD, SEMA4C, OLFML2A, SLC25A43, ZNRF2, NKAIN1, JPH1, ARHGEF26, TNRC6A, MEIOC, OXSR1, NAT10, PRELID2, NASP, PCDHB14, TM4SF1, RNF43, PLAC1, VOPP1, XK, UBE2T, PGF, CCDC170, E2F7, SCIN, MNS1, ISL2, DDB2, PLIN5, RHOU, GPR37L1, ODAD4, PCK1, DCPH1, IL20, MLX, EGR3, SOX3, STMND1, ZNF703, ICAM1, TBC1D14, UBXN11, TC2N, BRME1, MDK, EXOSC7, HSD17B6, NUP210, SGK1, SPA17, VPS37A, GDI1, PPIL6, BRIP1, PLEKHB1, LRRIQ1, UNG, CRISPLD2, CCDC87, NETO2, SLC35A4, RUVBL1, FGF12, LRFN3, ACVR2B, CHSY1, SEPTIN2, NEK5, SUSD3, TRPV4, SHMT2, SLC2A1, FADS1, H2AX, RAD9B, RAD54L, PIM1, NPY1R, HCAR3, PHLDA1, FCGR2B, SLC9A1, TESK2, SLF1, RTTN, RHOBTB1, DNAAF5, C8orf48, APOC3, PLOD2, ITPK1, SLC15A2, ZNF492, TPD52L1, PMS1, PLTP, TSNAXIP1, TFR2, IFI44L, AARS1, RAB36, CCDC157, ITGA2, FBXO36, ENTREP3, RERG, B3GALT5, ASCL1, BZW2, MORN2, ZBTB46, CARM1, FAM227A, IL19, COLEC12, PALLD, GREB1, NDUFAF3, STXBP1, SLC5A8, HARS2, H2BC11, GPR19, TRMT11, PCDHB13, IL24, SULT2B1, DENND4B, FCMR, AMFR, KCTD13, NR5A2, TPGS2, GPC4, IFT81, LRRC10B, DISC1, KLB, B3GALT4, GATA4, AFAP1L2, LRRC49, HMOX1, PCDH19, FKBP7, SGCG, FBXO15, CCDC28B, SLAIN1, NFKBIZ, CENPP, BCS1L, HSH2D, ZNRF1, C1RL, KCNQ5, SIAH2, ZHX2, RPAIN, SMC1B, DRC9, CDK2, RASSF2, STC1, LHX2, TSPAN5, SLC30A2, CYP24A1, DNA2, BTN3A2, DRC3, SNCAIP, EMC6, NPNT, FOXRED2, GPX3, SYTL4, SFXN2, STK40, JPH2, TFF1, PPP1R26, PCDHB9, DNALI1, BTBD2, IFI35, FAM81A, TEX14, CHPT1, CDC7, FBXW9, DLGAP3, EXTL2, APOLD1, COA3, FAM216A, EFCAB6, AKR1A1, LIAT1, PACRGL, RGS22, TNFAIP1, WDR5B, DMWD, SKP2, IFT172, ANKRD39, SLC16A4, IFNLR1, CRY1, CHAF1B, FAM229B, PHETA2, HK2, SLC16A1, CENPS, DRC10, TMEM31, CALHM2, SLC25A11, CHGA, IQCK, TUBB2B, LRRK1, KIFC1, COCH, HPDL, HMGB2, PTAFR, TMEM250, RIIAD1, RIBC1, HTR1D, GNAO1, CRLF3, SDK2, GPX8, CTSC, TTC28, SMAGP, TLCD1, PDE6A, ARMC3, BCKDK, TLCD3B, RAB11FIP4, FKBP1B, RMND1, BTG1, ALOX15, RBM24, LCP1, TACO1, NXPH3, NHLRC1, TSC22D2, SND1, KIAA0040, NGEF, RASD1, GPR45, NAV2, NUDCD3, CENPI, SOX9, PCSK9, TCTN2, SNX10, TPST1, MARVELD1, MPI, PDZK1, CABLES2, CDCA7L, IQCH, CEP120, WRAP53, ZNHIT2, GK, AURKB, ACTL8, AMMECR1L, PGR, ZNF541, RABL2B, NRXN2, SIPA1L2, NREP, HLA-DMA, NRM, LZTFL1, AGPAT1, G3BP2, DHFR, IFT57, DSCAM, MAT1A, RNF152

Column: jci-133-159940-s017.xlsx-GT3-INCP-GATA3_Co-up-Symbol
Caption: Supplemental table 6
Genes (620): GPR68, IFT57, PDZK1, FADS1, PROCR, GNAZ, SLC4A10, KIAA0825, JPH2, BZW2, NAV2, BTN3A1, GPR19, KIAA0040, EGR3, ITPKA, NRXN2, PCSK9, CABLES2, CENPP, CDK2, PTGR3, NT5DC3, H2BC11, HPDL, UBE2T, CENPI, PLA2G4F, DNAL4, NXPH3, HELQ, CAB39L, TTC28, ACKR3, FEM1A, NUDT21, SND1, LZTFL1, IRS2, DSE, RBM15B, APOBEC3F, CYP4F11, EFCAB6, CCDC71, DCLK1, VASH2, NFKBIZ, IFI44L, TSPAN5, CHGA, MAT1A, LIAT1, MAPK4, ZBTB8B, ANKRD39, BDH2, GPC2, FOXRED2, CAPG, NR5A2, MCM7, SLC24A3, RTL8A, GDF15, KIF9, USP31, PLAUR, IFT22, ORAI2, LPAR5, ASCL1, UBXN11, HIVEP3, APOLD1, PCDHB13, NADK, C1orf226, GLA, NBL1, TPST1, PHLDA1, EVL, MDK, XK, HTR1D, TMEM109, TPD52L1, HMOX1, NEMP2, RHBDD1, EVA1B, FAM229B, NEK5, LRRK1, STXBP1, CDC45, FBXO15, ICAM1, MNS1, IGFBP4, FAM216A, ITGA2B, CSRP2, NAT10, RABL2B, ATP6V1E2, SPA17, STC1, SGCG, BAG2, SLC2A1, HNRNPUL1, SOX3, SLC5A8, GNAO1, SFXN2, IFT81, ITGB5, PYCR2, TM4SF1, SYT12, MPPED2, TLCD1, TMEM176B, PCDHA7, SLC16A14, PRSS23, KCTD13, ZYG11A, SSC4D, ALDH6A1, PTAFR, CRLF3, NEURL1, WDCP, RAB36, LBHD1, NPR3, TC2N, PGCKA1, SLC25A11, TMEM187, IER3, ALDH1L2, SLC39A6, HLA-DMA, TMEM216, FKBP7, LOXL3, SLC9A1, EHHADH, DDB2, PGF, CHSY1, CD109, LRRC61, PLOD2, MYO7A, RAB30, PCK2, AP4M1, EXTL2, SCIN, COA3, LRFN2, WDR5B, RNF152, KCNK1, SLC6A20, MORN2, GPRIN3, GAREM2, C14orf93, SLC25A45, IQCK, CSTA, FKBP1B, WRAP53, TACO1, HOGA1, MDH1B, LRFN3, NUDCD3, MARVELD1, SLAIN1, ELP2, BCS1L, AURKB, SLC26A2, LRIG1, ACTL8, FHL2, NPEPPS, PCDHB4, HCAR1, CGAS, CALD1, FCGR2B, PACRGL, PLIN5, EMC6, RNF157, CXCR4, HAAO, PPP1R26, TSNAXIP1, ZNF492, PCDHB9, RASSF8, FAM3B, CAD, CCDC88A, MPZL2, CASP7, PIERCE2, DRC3, RMND1, TPGS2, ALKBH5, SOX4, RAD54L, PLEKHB1, LEF1, GREB1, TBL1X, ELOVL2, DNA2, DMWD, SYT1, WDR47, LRRC20, GPC4, THAP10, KLB, PDE6A, ZMYND10, DRC9, ZNF541, LAMC3, STMND1, TUBA1A, LOXL1, DNALI1, DHFR, NGEF, LHX2, HSPBAP1, ISG20L2, NFE2L3, FABP6, DNAAF5, BTG1, LHX6, SKP2, BCKDK, TRMT11, HK2, C5AR2, MCM2, ACSM3, TCTN2, KIFC1, NR2F2, ADCY1, SYT8, TPBG, C1R, RPAIN, MYOF, CHPT1, ITPRID1, RASSF2, GPR37L1, SUSD3, BOK, PLTP, ABHD1, TMEM31, TOX2, ZHX2, RERG, PISD, SOX9, NETO2, TNRC6A, SEPTIN2, CFAP119, G3BP2, B3GALT5, PLAAT3, BST2, NNT, MED30, FBXO16, FANCG, SLC15A2, IQCH, OSR2, FOXM1, MTRFR, MYB, C6orf141, EME1, RADIL, MYO16, ZNF860, C1orf74, IFT172, RAB11FIP4, DCPH1, CYP24A1, DRD1, DRC12, DENND4B, RTTN, NUP210, ZNRF1, SMC1B, NPNT, FAM221A, RERGL, TMEM154, DPCD, PXDC1, SMKR1, AMMECR1L, SLC16A4, TCTN1, HES6, SMOX, SAMD15, TFR2, DHFR2, FCMR, SHMT1, UNG, IKZF3, STRA6, CFAP36, SACS, AGPAT1, PCID2, THSD4, FAM227A, ELOVL5, PCDH19, LGMN, SLC30A2, SOCS2, FSD1, MEIOC, RUVBL1, TESK2, ADCY9, PSMC3IP, LRRC49, B3GALT9, MYZAP, RBBP4, DRC10, MLST8, CBY2, KCNJ8, COCH, CHAF1B, GDF11, C19orf38, SYTL4, ARMC3, FBXW9, GPR87, IFI35, NRM, GPX8, LRRIQ1, LMX1B, TLCD3B, EFNA2, ESR1, SIPA1L2, PCNX4, FAM222B, CENPS, AMFR, SLC35D4, OXSR1, GK, ARHGEF26, TBC1D14, EXOSC7, H2AX, C1RL, IRX3, FNDC10, FBXO36, NEURL1B, SNX10, SIAH2, PDXP, SNCAIP, ALOX15, PHETA2, RAD9B, SEPTIN3, SMAGP, CCDC157, ADAMTS19, FDFT1, CREB3L1, SLC52A1, FAM81A, LCP1, HHEX, GATA4, HS6ST1, BRME1, P2RX7, CRY1, CTSD, IFT56, CDCA7, SP140L, TSC22D2, ENTREP3, PCDHB14, TMEM250, CCDC170, CMTM7, MT1F, PHC1, HSH2D, PPIL6, HCAR3, A4GALT, NREP, ZNRF2, PGR, JPH1, TEX14, ZNF512, NRXN3, CPT2, LSM2, GPX3, HPSE, NMB, RHOBTB1, IFNLR1, THTPA, SLC35A4, SEMA4C, CTXN1, DTL, BTBD2, PABIR3, MPI, CCDC121, DNAAF8, IL1RN, ARHGAP32, GPR156, PLAC1, LDLRAD3, MLX, VPS37A, AKAP12, MREG, DNAL1, GPAT4, PCK1, ODAD4, KLF11, KCNQ5, HSD17B6, AARS1, SCN4A, WIPF1, PFAS, TRPV4, CRACD, SPATA2, FAM174B, LRRC10B, SLC25A43, ZNHIT2, ACVR2B, PPP1R3B, ARHGEF39, SPEF1, SLC16A1, PRELID2, GAB2, CFAP53, PRLR, PIGQ, UGT1A6, SDK2, HAS3, NOS1AP, TNFAIP1, TGM2, KIF17, GPR45, STK40, GDI1, RNF43, RAB37, APOBEC3B, TRIM69, ZBTB46, CDC7, RBM24, EFS, PRKX, VOPP1, RAB40B, FZD9, AFF3, NKAIN1, B3GALT4, AFAP1L2, KCNH1, LRRC46, E2F1, IL20, APOC3, RMC1, RIIAD1, RHOU, TPPP3, ZNF703, CALHM2, IGSF5, IL24, ALDOC, COLEC12, CTSC, DLGAP3, AKR1A1, LRG1, CHAC1, RIBC2, LRP2, PALLD, SOWAHA, SLC7A2, PHF2, RGMA, SYCE2, ITPK1, RGS22, APOA1, OLFML2A, BICRAL, CEP120, CDCA7L, ACSL4, ARFGEF3, OSCP1, ISL2, RPA2, RASD1, BRIP1, CARM1, SGK1, PCDHA6, MGP, CCDC34, SEC24D, FAM178B, SULT2B1, CCDC28B, BTN3A2, TFF1, DSCAM, ARL11, PMS1, PSMD11, RDM1, KITLG, INHBE, PYCR3, BPGM, CEBPG, CNIH2, DISC1, SLF1, SHMT2, TLNRD1, RIBC1, QTRT2, SH3BP5, SGMS1, NDUFAF3, CRISPLD2, COX20, C2CD5, E2F7, HARS2, ITGA2, TET2, NPY1R, ANKRD40, C8orf48, CNTRL, NASP, MAG, IL19, SQOR, NHLRC1, PTGER2, HMGB2, SYNPO2, PIM1, MRTFB, CCDC87, TUBB2B, FGF12, PCDHB16

Column: jci-133-159940-s017.xlsx-GT3-INCP-GATA3_Co-down-Gene_ID
Caption: Supplemental table 6
Genes (915): GPNMB, TGFB3, SGMS2, BAIAP2L1, WDR17, SERPINA1, TMEM63C, TMEM145, PNN, GRIK3, ID2, PLCB4, ELAC1, RABGAP1L, MINDY2, SPECC1L, YAP1, PHF21B, VSIG10L, SLC44A3, TNKS2, OPTN, DUSP3, TBC1D5, HAP1, ZCCHC24, ATP6V1G1, NAA15, NMNAT2, SHLD3, RBM41, TWF1, SPRY4, PPFIA3, ALG9, CEP15, TMEM198, IL1RAP, SREK1IP1, ABCB10, PTPN21, PANX1, ZYX, OXR1, NTN4, IGFBP5, PTK2, OSBPL8, KLHL28, HOXA11, GOLM1, NACC2, YY2, WASHC4, VAMP7, SLC22A15, PADI2, PIP4P2, SOWAHC, VTA1, TRIM3, TTC33, VAMP1, SASH1, MFAP3L, ACADSB, SCUBE3, PTPRN2, ZNF551, NR6A1, BTBD1, DCAF17, LOC122319436, RFLNB, LIMCH1, MAPKAPK2, SLC8A1, ZNF763, GALNT10, BMAL1, ZNF791, IFFO2, APOOL, PLA2R1, ZBTB35, FGFR3, ARHGAP8, XIAP, PABPC4, MX1, NKX3-2, ZDHHC21, LCLAT1, TENT4B, PPIP5K2, RBM8A, SELENOM, ARHGEF40, PPP2R5A, COL5A1, SLC35F5, CCNE1, TGFBI, OTUD7A, GPR137B, OGA, LEMD2, ATXN1, LSM6, CHM, RIPK1, AP1S3, EYA2, RAP1GAP, LYSMD4, GCNT1, LPCAT1, HIGD1A, LITAF, CPEB3, HACD2, FAM91A1, KCNC3, STK17B, SLC41A2, RAB27B, IMPACT, PLEKHA1, HSD17B12, MGAT4A, NFIB, SLC9D1, UBE2V2, FOXP2, OTX1, CPLX2, TENT5A, VPS26C, RUFY2, ZNF681, MTX3, ZNF141, KIFC2, SLC6A8, CEACAM6, ACOX2, ACOT6, WNT6, TMTC2, SLC25A40, AMOTL2, PRRG4, CLDN15, ZNF233, TFEB, EXT1, SLC11A2, CACUL1, CAPN14, CD2AP, GOLT1B, LYST, TNRC6C, ITGA6, CSNK1G3, SMIM14, FBXO9, KCNK15, CENPQ, CLDN12, KNDC1, NEK7, PDHX, MICALL2, SLFN5, ZNF440, ACP7, SORCS2, LEPR, DUSP4, HOXC13, CUEDC1, NAAA, GALNT2, TNFRSF12A, PKD2, PMAIP1, DCUN1D3, SNCG, PLS1, HIF1AN, ELOVL7, AGO2, SEMA3D, UBE2B, ABCG2, ZNF780A, DPY19L4, SLC67A2, CXADR, CRISP3, SPNS2, ADGRD1, ATP6V0A1, CCPG1, ABCG1, DDI2, RBFOX2, ZIC5, CP, MACROD2, CEACAM5, PDP1, ID4, TIMMDC1, RTN2, NLGN2, ZNF566, SEMA3E, ANKRD44, LIMD2, MECOM, MTMR9, OTUD4, S100A9, ADORA1, LRRC58, PCGF5, UHMK1, CA11, MAP7D1, CADM1, UQCC6, RCN2, PODXL, METTL2B, SERPINE1, CAMKK1, C10orf71, CD82, FOXJ3, PADI3, PTPRJ, S100A1, SORL1, ENPP5, HDAC10, DLL1, BCAR3, ASIC1, NRP1, SYNPO, CSGALNACT1, DCAF6, TTC7B, SLC46A3, CEP135, SRD5A1, SYPL1, ITGAV, S100A16, MYPN, SLITRK6, IPMK, SLC30A1, YME1L1, SYT10, FBXL17, CACNG4, AFMID, SLC35G1, SLC35D1, BMAL2, AP2A1, FBXO22, TTC14, STMN3, NR4A2, LHFPL2, CNOT6, USP2, NIPAL2, ZNF573, HERPUD2, ZNF780B, FITM2, KIAA0513, SSBP3, RGS17, P2RY11, RNF103, BTAF1, TULP4, CAMSAP2, OGT, CPEB2, MIB1, SMAD5, AKIRIN1, UNC13A, SECTM1, KIFC3, SDC1, RIMS2, USP33, HDAC4, SLC9A6, GXYLT1, TTLL11, ZHX1, PLXDC2, CDYL2, CYLD, SOCS4, JAZF1, TAF9B, TYW3, STX1A, MROH6, ZMAT3, LIN7B, SSX2IP, ENTPD2, PARP10, SPTY2D1, ABCC2, NUP58, MYH10, MAP4K5, PITRM1, CACNA2D2, CYCS, FOXN2, LAMB2, KLHL29, DENND1B, TNS3, SERPINB8, CHKA, AREL1, ZNF721, PFKFB2, LNPEP, RAPGEF3, EDN1, PPP4R2, SAMD8, ZBTB37, RELL2, PCYOX1, SCO1, SCOC, PAWR, GXYLT2, ACVR1C, TMC7, KCNB1, GNPNAT1, RDH10, OGFRL1, PUS7L, LDLRAD4, STRADB, P2RX5, ATP13A5, ABLIM2, IL6R, CHD5, FBXO44, FSBP, GNG5, TAB3, KLHL2, CASKIN1, DPY19L3, SLC12A2, SPAST, REL, NEDD9, FUT9, DCAF16, PDCD4, WNT9A, TFRC, GSDMB, MAN1A1, TNFRSF19, ZFP1, MAN2B2, KLHDC7A, MUC5B, IL15RA, CCDC50, EIF4EBP2, AMBP, GABRP, UBE2W, MBNL1, MPP2, ZNF24, RP2, URM1, ANXA2, LFNG, NAPB, PDZD2, BCAM, PTAR1, HIC2, CCDC146, PNPLA7, HPX, CYTH3, FBXW11, ASAH2B, NFKBID, VMAC, ATP6V0A2, LHX4, CBL, PHTF2, ZNF254, DNAJC6, PDE4D, ZNF451, DNAJC24, SPTB, SPTSSB, PRDM11, ITPR2, TTYH2, ATP6V1C1, SELENOT, TMEM245, ZNF614, CCNT2, POMK, DUSP22, NHLRC3, ARL5B, ETFBKMT, LYRM9, ANKRD34A, AKAP8, LMO1, NAPG, SLC25A21, STXBP5, TP53INP1, NBEAL1, MEMO1, ATOH8, POLR2M, UNC5B, UPK3B, INIP, RASSF5, ANKRD13C, DGKH, ELL2, TRMT10A, UBLCP1, SUSD2, PDE9A, GCC2, ERG, UBE2G2, PRKCA, IL13RA1, MTMR6, GPR180, GSTCD, DENND3, PRPH, PRKAG2, RHOBTB2, EPHB3, AHNAK2, BACH1, GRM4, NIPA1, TUBA4A, FEZ2, LGALS3, KLHL17, REEP3, KLF4, AOC2, MYL12B, ALPK3, MTSS1, ARID5B, TRAPPC8, H4C5, CADPS2, SUSD4, TMEM45B, ACER2, FBXL14, TLR5, TCHHL1, LASP1, ZNF550, ZNF260, SPTLC1, NTN1, ARAP2, MOAP1, CAV2, RAB12, CPEB4, ABHD18, CCSAP, PCMTD1, SLC25A15, SYNM, SAMTOR, ZSWIM8, DOCK4, ABTB3, TBATA, HINT3, DNAJC1, SSR1, TMOD2, FSTL3, BAG4, ZNF100, SPIN4, CRY2, S100P, ZNF652, FAM217B, MEF2A, AP4S1, ZNF605, ARPP19, RIPOR3, RTL10, ST3GAL5, HCN3, GOLGA7B, PDIK1L, MAP3K2, PTPN14, DLX1, PURA, TAF2, C1orf115, NPDC1, FRS2, TTC13, ZFP36L2, ZXDB, WWC2, RNF141, CRAT, FOLR1, TMPPE, PPM1L, SYTL5, ZNF493, MAPK8IP1, SWAP70, MAB21L4, GNB4, CD58, MVB12B, ST3GAL1, AGPAT5, SCML1, HECA, MTSS2, KRT81, MSANTD4, KRT7, LMAN1, ZBTB34, WWTR1, PLD1, TNS2, CPE, CHD9, NUDT9, SMIM13, CARMIL2, SERHL2, ACER3, TMEM243, SLC2A10, ABR, SCML2, FURIN, PJA2, CREG2, TTC39B, SAMD4A, TSGA10, SLIT1, VPS33A, MUC6, NRCAM, PLAGL1, SAPCD2, WASF3, CFL2, CCNJ, GABBR1, BRI3BP, ZNF678, ELFN1, LAMC1, RNF121, CLDN9, SYNJ1, EPAS1, CREM, LIPH, GOPC, BMF, RMDN3, ABCC3, LPP, RNF144B, DTD2, TMEM192, ZNF283, PIK3R1, MYLK, TMTC3, GUCY1A2, MAP3K13, APOM, RO60, SLC4A7, RNF138, PCBP4, SGTB, DLD, PLEKHA8, RASA2, SMARCD3, DKK1, ZC3H14, SLC50A1, SLC2A14, TGFBR2, OAT, CHIC1, UNC13B, MSANTD3, MRPL19, TNPO1, RNASEL, TRIP10, TBKBP1, PGM2L1, RELB, MTERF4, FAM89A, VGF, WASF1, LIPA, ZNF276, ERMP1, SMAD6, MAPK11, SLC12A5, TRIM23, NUFIP2, CCN1, ADCY6, MED13, IMMP2L, ZNF264, CLOCK, TPPP, RASSF7, DUSP1, GREP1, PRRT2, ARHGAP26, ZBTB41, EFHD2, ARL8B, SH3BGRL2, GDPD5, ELFN2, RIN2, ISCA1, ATP8A1, ASMTL, SETD7, FAM110B, STK38L, CXXC4, CDH1, DCP2, SLC6A14, PGRMC2, DLX3, IGIP, TGFBR1, DCLK2, KRT80, TSPYL2, TYRP1, ZDHHC11B, NRARP, MYLIP, CD46, KBTBD8, QRICH2, RAB1A, IL17RD, INPP5A, SERINC5, TMEM38A, ID3, BCAS1, EIF1AX, DOCK11, GTF2A1, DLX2, GALNS, CDC14B, QSER1, CPOX, TMEM41B, SAMD11, NR1D2, ST6GAL1, TFF3, GULP1, CLDN1, KCND3, EVI5, RAB18, GOLIM4, ZNF81, DCUN1D1, NEBL, SLC9A2, BLOC1S6, CHST11, SERINC1, CAPN2, B4GALT6, UBASH3B, RHEB, TSPAN9, ARL1, LTBP1, YTHDF3, SLC16A6, GGPS1, GAREM1, MGA, SLC7A6, PHF14, SLC22A31, MIGA1, NKX1-2, PAFAH1B2, DCTD, SNED1, HCFC2, GRHL3, SCN5A, BPNT2, GALNT1, TRDMT1, PDSS2, COL16A1, INHBB, FOXO1, OTULINL, ANKRD46, CLSTN3, ALDH1A3, OSTM1, PLEKHH2, MACC1, IKZF2, TBCEL, MTURN, PPARA, TGM1, TMCC3, ELMOD2, KPNA5, ARPC1A, CPM, PLEKHN1, IFI6, CCER2, CFAP97, COL6A1, IDUA, TRIM7, SLC4A3, S100A14, SLC23A1, TMEM87B, COL11A2, FAM20C, IL6ST, MPDZ, CEMIP2, KLHL15, SHANK1, TULP3, CXCL17, UNC13D, CCDC149, CEP97, ZNF699, DLG1, STAT5B, PPARG, TTC9, ID1, GPR155, EN2, TMEM86A, FAM43A, TSPAN31, CCR3, SESN3, TAF12, SULF1, NUMB, TECPR1, TRIM2, GALNT12, EGLN3, XPOT, SUCO, ZCCHC10, PTK6, NUDT7, ARX, MXRA7, CHRM1, SLC45A4, HABP4, ABRACL, CTSV, STK17A, NKD1, SPAG1, UPK2, MTUS1, ZNF30, BDKRB2, STAT3, EFR3A, TMEM150C, KRT86, SPRING1, FOXI1, TIMP2, NBN, LCOR, C9orf72, DCUN1D5, RC3H2, GALNT7, SLC35A5, YPEL3, UVRAG, ATP6AP2, UBE2J1, SGPL1, ZNF268, PLA2G15, ZNF718, EPHB6, PALS1, NXNL2, VEPH1, CD164, COMMD8, DNAH10, CDK6, MYO9A, PRXL2B, CCDC82, DENND11, SLC39A1, KMO, SUSD6, RPS6KC1, LRRN2, DIPK1A, PHC3, C1orf116, SSH2, JUNB, CHPF, ARMC10, CARNMT1, DNAJB14, ANKRD13B, ABHD2, EOGT, RNF207, LOC102724428, TAP1, TRUB1, SPHK1, CROT, TSPAN4, ERO1A, TMEM167A

Column: jci-133-159940-s017.xlsx-GT3-INCP-GATA3_Co-down-Symbol
Caption: Supplemental table 6
Genes (913): MYLK, MYPN, VAMP1, MTSS1, PHF21B, TMEM45B, CCDC149, SHANK1, TCHHL1, RAB18, ZC3H14, CCDC50, S100A1, SORL1, SAPCD2, OSTM1, TMEM145, FAM91A1, CHKA, PURA, MUC6, SULF1, TFF3, SYPL1, PTPRN2, UBE2V2, MECOM, WASHC4, LIMD2, GRM4, RAP1GAP, TGFB3, FSTL3, HIF1AN, TRIM2, MTSS2, GALNT10, MUC5B, PUS7L, PAFAH1B2, CD82, IPMK, SLC6A14, ID4, UBE2B, HACD2, SH3BGRL2, ZNF276, ENTPD2, ATOH8, TMEM87B, FAM217B, TGFBR2, AHNAK2, SMAD5, CYCS, EIF4EBP2, CYLD, DPY19L4, KLF4, ACER2, BAG4, SGPL1, ABCC3, UBLCP1, FBXO22, MPDZ, FAM20C, SLC35A5, ZCCHC24, UNC13B, ALPK3, ERO1A, IL13RA1, SERPINE1, HOXC13, RTL10, NUMB, PPIP5K2, MTUS1, ZNF100, RNF144B, LMO1, AP1S3, ZNF551, SPAST, GCNT1, PDIK1L, PTPN14, DCAF16, BMAL2, PODXL, ARL8B, SLC4A7, SPTLC1, SERHL2, SLC25A21, C9orf72, WWC2, UBASH3B, KLHDC7A, RNF207, MAPK8IP1, MAPKAPK2, PALS1, SCML1, ZBTB37, TAF9B, TSGA10, KIAA0513, DCUN1D1, ARHGAP26, TPPP, SERINC1, YY2, CPEB4, ASMTL, CEACAM6, SLC25A15, POMK, ID3, RASSF7, LAMC1, STK17A, SLC45A4, OXR1, GNPNAT1, ACER3, MTMR9, LIN7B, SSR1, DUSP3, WNT6, BDKRB2, PGRMC2, NPDC1, NXNL2, TMEM86A, SPECC1L, GTF2A1, PFKFB2, SLC23A1, NTN1, FURIN, MAP3K2, COL5A1, GABRP, CDC14B, MX1, PCYOX1, PANX1, PDP1, PLEKHN1, QSER1, TMEM198, CHD5, GABBR1, TFEB, VPS26C, ZNF718, SYTL5, IMPACT, SREK1IP1, MYO9A, BTBD1, ARL1, TRIP10, ZNF493, SUSD4, TECPR1, CRY2, PLAGL1, IKZF2, BPNT2, LDLRAD4, ABR, LFNG, ARID5B, TTC9, TNPO1, UNC5B, SEMA3E, GALNT12, FUT9, NAPG, IL15RA, CADPS2, SYNJ1, RNF103, DNAJC6, KLHL17, LAMB2, CARNMT1, GRIK3, TFRC, ARMC10, CCNJ, ETFBKMT, SPTY2D1, OSBPL8, SLIT1, PLXDC2, BCAS1, MIGA1, YME1L1, CCN1, PLS1, UQCC6, TNFRSF12A, CXADR, TTC39B, DENND11, IFI6, CD46, SMIM13, SGMS2, YTHDF3, SYT10, JUNB, B4GALT6, MYH10, RNASEL, SSX2IP, ABCG2, FAM43A, AP2A1, DCTD, MYLIP, SYNM, DLG1, RC3H2, ANXA2, FBXO9, KRT80, LNPEP, PRXL2B, ZDHHC11B, DGKH, VGF, HOXA11, ZNF30, ZXDB, KCNB1, ARPC1A, WASF3, PJA2, KMO, LCOR, PITRM1, ZNF721, ZNF550, SECTM1, ZNF566, SERPINB8, VAMP7, CDH1, ACVR1C, OAT, YAP1, ZNF254, PNPLA7, TMC7, UHMK1, MSANTD3, SEMA3D, SYNPO, BRI3BP, CACNA2D2, BCAR3, MPP2, GALNT1, RBM8A, ATP6V1G1, ZIC5, ADGRD1, IL6R, SPRY4, GPR155, GSTCD, LYST, EVI5, DNAJC1, CPEB3, MICALL2, ELFN2, CCER2, MAP4K5, SLC12A2, DLX1, GPNMB, CASKIN1, FITM2, DENND1B, CSGALNACT1, DLX3, BCAM, COMMD8, RNF138, ZHX1, SCML2, SOWAHC, TBKBP1, SCOC, CARMIL2, SORCS2, DKK1, NR6A1, MTURN, HSD17B12, SLC22A31, ZBTB35, SLC9A2, ZNF264, OTULINL, SLC8A1, EDN1, CADM1, UNC13A, XIAP, STXBP5, USP2, RASSF5, RGS17, TTC7B, ST6GAL1, MAN1A1, CCDC146, MAP3K13, ELMOD2, LPP, H4C5, TMEM167A, RIPK1, OTUD7A, TMOD2, ATP6V1C1, NKX3-2, FAM110B, PRRT2, SESN3, ATP13A5, PDCD4, ZNF699, CAPN14, CSNK1G3, RABGAP1L, IL1RAP, UBE2J1, ST3GAL1, ATP6AP2, TRUB1, ITGAV, ZDHHC21, DUSP22, PCBP4, SHLD3, ASAH2B, LRRC58, TULP4, LSM6, ITPR2, ZNF283, PTK6, ZNF614, KLHL15, TLR5, PDE4D, CCPG1, PPM1L, PABPC4, PHC3, ZFP36L2, TMTC2, PTAR1, CA11, PRKCA, TNS3, TMEM192, XPOT, BTAF1, EFHD2, KLHL2, PLA2R1, S100A16, HINT3, CEP97, P2RY11, SCN5A, LEPR, IGFBP5, PDHX, PMAIP1, SDC1, WNT9A, PGM2L1, STAT5B, MAB21L4, PTPN21, ARX, PTPRJ, MSANTD4, FBXW11, ZNF681, ZNF141, INIP, TAP1, RTN2, PLA2G15, LRRN2, SAMD4A, AMBP, ITGA6, SLC35F5, EFR3A, TMEM243, IDUA, SLC35D1, ID1, QRICH2, TNKS2, ID2, DLL1, PRPH, SUSD6, KCNC3, MTMR6, ARL5B, LTBP1, TAB3, SLC41A2, GAREM1, ZCCHC10, RDH10, GOLIM4, HCN3, UBE2W, VEPH1, UPK3B, AGPAT5, GRHL3, SGTB, S100A9, DDI2, TNFRSF19, TRIM7, TMEM63C, SLC50A1, CACNG4, NRP1, CRAT, EPHB3, CPLX2, CLOCK, CUEDC1, NRARP, PLD1, ZNF451, EN2, YPEL3, MRPL19, CLDN12, LEMD2, TP53INP1, DOCK4, ACP7, ZNF233, UPK2, ELAC1, RO60, C10orf71, PADI3, CEMIP2, BLOC1S6, STRADB, HPX, GNB4, CCR3, CDK6, CP, MAN2B2, ERG, TMTC3, PLCB4, TWF1, PARP10, CENPQ, ANKRD46, SCO1, MAP7D1, WDR17, SELENOM, CLDN15, OPTN, KBTBD8, KCND3, DCAF6, DENND3, ZNF268, AKAP8, SPRING1, ABCB10, STX1A, SLC22A15, CPEB2, NFKBID, RIPOR3, NACC2, ZNF605, TMEM150C, AMOTL2, CEACAM5, CD164, COL16A1, EYA2, INPP5A, ZNF652, RIMS2, PADI2, NFIB, NKD1, OTUD4, BACH1, GREP1, ZNF81, ALDH1A3, AOC2, ZSWIM8, BMF, SAMD11, SLC25A40, CPE, SASH1, CHIC1, PTK2, APOOL, SLC35G1, CCNT2, RAB12, S100A14, LIPA, LGALS3, REEP3, SLC12A5, ZNF440, ERMP1, FGFR3, EPHB6, RMDN3, HDAC4, CPM, SLC16A6, DOCK11, KRT81, GUCY1A2, GSDMB, SLC67A2, POLR2M, CRISP3, PPFIA3, SERINC5, MYL12B, MXRA7, FOXN2, REL, GOLGA7B, AKIRIN1, SLC39A1, NTN4, CFL2, RFLNB, RELL2, METTL2B, DNAJB14, TYW3, ADORA1, TGFBI, PNN, RELB, IL6ST, RNF141, HAP1, SERPINA1, PKD2, SCUBE3, CCSAP, TYRP1, GDPD5, ZNF791, NHLRC3, RPS6KC1, COL11A2, TIMP2, DUSP1, EXT1, TRDMT1, ZYX, UVRAG, NAPB, PDE9A, JAZF1, LASP1, PLEKHH2, TBCEL, SUSD2, DCLK2, PCGF5, FEZ2, TGFBR1, VMAC, ZNF24, OGA, NUP58, PCMTD1, WASF1, STK38L, DCUN1D5, RP2, CAMKK1, IMMP2L, AGO2, LIMCH1, CTSV, NRCAM, SELENOT, VTA1, TENT5A, NR1D2, NUDT9, PRRG4, ADCY6, SLC2A10, ACOX2, PDZD2, NMNAT2, FBXL17, SPAG1, SPTB, ACADSB, DTD2, FOXI1, FOXJ3, ZNF780A, GOLT1B, APOM, ZNF780B, SAMD8, OGFRL1, FBXO44, ASIC1, SLC2A14, AREL1, MEMO1, NBEAL1, NAA15, VSIG10L, MEF2A, RCN2, KLHL28, CAV2, ATP6V0A2, TBATA, HECA, MTX3, ABTB3, ZNF678, KNDC1, ACOT6, P2RX5, ABLIM2, FOXP2, STMN3, SLC9A6, NAAA, RHOBTB2, TENT4B, AP4S1, PLEKHA1, GGPS1, DCAF17, SLC6A8, CAMSAP2, NEDD9, NEK7, MED13, RASA2, ZBTB41, HIGD1A, CREG2, CLDN1, MBNL1, ANKRD34A, KRT86, RIN2, SLC11A2, MACROD2, EOGT, TMPPE, RHEB, KRT7, NUFIP2, SAMTOR, CEP15, DUSP4, MAPK11, CLDN9, LYSMD4, EGLN3, PPARA, COL6A1, CFAP97, VPS33A, LIPH, TAF2, SLC9D1, RNF121, S100P, CD58, CXXC4, ATP6V0A1, CHM, IFFO2, RAB1A, ANKRD44, ATP8A1, SNCG, DNAH10, TMCC3, CEP135, MTERF4, KPNA5, PAWR, HERPUD2, GALNS, PIK3R1, SLC4A3, UNC13D, ELL2, PRDM11, ABCG1, GULP1, GXYLT2, ALG9, C1orf115, NIPAL2, ZMAT3, ZNF573, SLC30A1, CD2AP, SRD5A1, KIFC3, GNG5, TSPAN31, CCDC82, PPP4R2, MGA, PLEKHA8, EIF1AX, DCP2, OGT, PHF14, CNOT6, DCUN1D3, RBM41, CXCL17, FSBP, PPP2R5A, CHPF, FRS2, RAB27B, DLX2, ENPP5, LITAF, BMAL1, TRIM3, CDYL2, MGAT4A, ABHD2, SLITRK6, CACUL1, ARAP2, GPR180, LCLAT1, HCFC2, FBXL14, SETD7, FAM89A, AFMID, KCNK15, TTC33, TULP3, LYRM9, ABRACL, TRMT10A, CBL, DLD, ZBTB34, ST3GAL5, SUCO, SPTSSB, C1orf116, RAPGEF3, TAF12, MFAP3L, CREM, CHD9, KIFC2, SPNS2, INHBB, TSPAN4, PIP4P2, RBFOX2, CCNE1, LHX4, CAPN2, FOLR1, NLGN2, ELOVL7, ARHGAP8, TRIM23, PRKAG2, SMIM14, NEBL, ABCC2, MVB12B, ARPP19, CHRM1, EPAS1, SSH2, GALNT2, TTC14, SPIN4, NUDT7, DIPK1A, PHTF2, ANKRD13B, GCC2, FOXO1, CROT, GXYLT1, TMEM38A, MACC1, SLFN5, BAIAP2L1, RUFY2, STAT3, KLHL29, HDAC10, ANKRD13C, GOPC, SLC7A6, HIC2, NBN, NR4A2, ZNF763, UBE2G2, STK17B, TRAPPC8, SOCS4, TMEM41B, LHFPL2, TTYH2, ELFN1, MROH6, SWAP70, WWTR1, CPOX, GALNT7, TSPAN9, MOAP1, TBC1D5, LMAN1, LPCAT1, TNS2, TTLL11, SMARCD3, ZNF260, TIMMDC1, ZFP1, SPHK1, PPARG, TGM1, OTX1, SNED1, HABP4, CHST11, DNAJC24, TUBA4A, ATXN1, SMAD6, TTC13, ABHD18, ARHGEF40, TNRC6C, IL17RD, USP33, CYTH3, CLSTN3, NKX1-2, PDSS2, MINDY2, TMEM245, DPY19L3, ISCA1, MIB1, SSBP3, URM1, TSPYL2, NIPA1, IGIP, GPR137B, SLC44A3, SLC46A3, GOLM1
